Gene lists read by software from the paper's tables and supplementary files (Rummagene). Names were converted to human gene symbols, whatever the organism studied; row order is not kept.

Genes (31): ACAA1 ARMC6 C19orf33 CDR2L CHID1 CLIP1 DENND1A GPN1 IPO8 ITGA5 KDM4A LCMT1 MPI MRPS2 NPEPPS PHAF1 PPM1F PPP4R3B PRXL2B PTPN9 RAD23A RNF213 SEMA4C SIKE1 SMAP2 TBC1D9B TMEM184B TMEM71 YIPF4 ZIC2 ZNF326
Column: FEBS-292-2688-s001.pdf-171-SREBF1

Genes (31): AP3B1 ARFGEF1 ARHGEF2 ARMC1 ATAD3A AVL9 BCCIP DDX24 DGCR2 DOCK1 FSTL3 HNRNPL HSPA14 KAT7 LAPTM4A LONRF3 NIN PEX6 PSMB7 PUS1 RANBP9 RHOC RPS21 SLBP SLC35F5 TMOD3 TPRKB WDR33 WDR41 WIPF1 YWHAQ
Column: FEBS-292-2688-s001.pdf-172-MYBL2

Genes (30): BRF1 CASP7 CLTA COASY COQ3 IGFBP3 IL18 INPP5F LACTB LARP4B LRRC8A LTA4H MAP4K2 MON1B NAGK PPARD PRKAR1B PSMD1 RAVER1 RSU1 S100A11 SMAP1 SREBF2 TMEM51 TMTC3 TRIM11 USP22 WDHD1 ZNF335 ZNF687
Column: FEBS-292-2688-s001.pdf-173-SLC15A4

Genes (31): ADSS2 AKAP11 ATXN10 CCDC97 CCNC CSNK1G3 DPYD FKBP8 GLOD4 GNB1L GTF2F1 ID1 IDH1 ITM2C KDSR KIDINS220 KLF4 ME3 MGST3 MYOF NIPSNAP1 NNT RAB2A RETSAT SBNO1 SHC1 SKP1 SP2 TCEAL8 XBP1 YBX1
Column: FEBS-292-2688-s001.pdf-174-COX7A2L

Genes (31): ABL2 ANKRD39 ARAP3 BIN3 C19orf53 CDCA7 E2F4 FOXA2 GLMN GLRX GMPR2 HIBCH HMBS INTS5 LONP2 LRP12 METTL17 MRPS31 PACC1 PEX3 PPP2CA PRPF38A RBBP5 RNF41 RPP30 SIRT6 TAF6L TDP1 TMEM167B U2AF2 VAC14
Column: FEBS-292-2688-s001.pdf-175-PLBD2

Genes (31): ANKRD11 BCL2L13 C5orf24 CDC73 CDIPT CNOT1 COQ4 CSNK2A2 DCTN3 DTD1 GEMIN5 GPR137 IAH1 ILF2 NDFIP1 NR3C1 NT5DC2 ODC1 PPP4C RAB1A RLIM RRM1 SH3BP1 SPOUT1 TM9SF3 TNPO1 TRAF2 URM1 UTRN YBX3 ZSWIM1
Column: FEBS-292-2688-s001.pdf-176-CPOX

Genes (31): ACSL1 B4GALT2 CPNE8 CZIB DIMT1 EIF3L EPG5 FOXRED1 GALK1 HIGD1A KLF16 MTRFR MYSM1 NT5DC3 PAN3 PATZ1 PLEKHA2 POLG PRKD2 PROSER3 RFXANK RNF4 RPL26L1 SCMH1 SSX2IP SUFU TANGO6 TPM1 UGP2 YARS1 ZNF142
Column: FEBS-292-2688-s001.pdf-177-KANSL2

Genes (30): ANKLE2 APOL6 CAD CEP192 CYB5R1 ELK3 EPHB4 FUS HELLS ITPK1 MAGEF1 MAML1 MANBAL MED13L MRPL39 OSER1 PCGF5 PM20D2 PRDX4 RRP12 SBF2 SENP6 SLC7A5 SNX1 TMED3 TMEM33 TMEM63A TTC38 ZNF143 ZNF724
Column: FEBS-292-2688-s001.pdf-178-JAGN1

Genes (30): ATL2 CDT1 COA6 COQ2 FARP2 GINS3 KANSL3 KIF18B MELK NFATC2IP PAICS PLAC8 POLR1A RAB11A RBMS1 RDH11 RER1 SERINC3 SMC2 SNW1 SSNA1 THOP1 TPGS2 TRAM2 TRIT1 TSN UBE2L3 ZFX ZMYND19 ZYG11B
Column: FEBS-292-2688-s001.pdf-179-RRP7A

Genes (31): ARSJ ATG16L1 ATOX1 ATP5PF BZW2 CHKA CMSS1 CPNE3 CREB1 DSCC1 KHDRBS1 LSM5 MAPK9 MBD4 MFN1 NFX1 NIBAN2 NIPA2 PAK4 PTOV1 REEP3 RFK SFXN1 SMYD2 SORBS3 TNS3 TP53RK TSPAN4 WDR43 WIZ ZNF655
Column: FEBS-292-2688-s001.pdf-180-ARMC9

Genes (30): AGRN BCAR1 CCNG1 CD40 CDCA8 CWC27 EAPP GADD45A GRK6 IFT52 KARS1 KHDRBS3 MELTF MTX1 OCIAD2 PDCD10 PFKM PIM3 POMT2 PRPF19 RPAP3 RUNX2 SENP3 SGPP1 SND1 SNRNP200 SNX3 TAB2 TRIB3 URGCP
Column: FEBS-292-2688-s001.pdf-181-UBE2D1

Genes (31): BSDC1 BTBD1 CDH4 CHMP2A CHPF2 CLIC4 CLPB DISP2 ECT2 EHMT1 ELP4 EPN2 EVI5L FADS1 GOLGA3 HAPSTR1 MED27 MTF1 NARF PLEC PRPF6 PUM2 RNF111 RPA2 SATB2 SCFD1 SMYD4 TERF2 TRRAP VIM WRAP53
Column: FEBS-292-2688-s001.pdf-182-CAMSAP1

Genes (31): BAX C9orf78 CASP8 CDC16 CHRAC1 CKLF COPS2 CSK DDX52 ELAVL1 INPP5K IRS1 KAT5 L3HYPDH LAMTOR3 MAP4K5 MCM7 MRPL42 NAPG NPLOC4 PCNX4 PEMT RNASEH2B RNF130 RNF214 RPS2 RUSC1 S100A10 SPINDOC TADA3 TMPPE
Column: FEBS-292-2688-s001.pdf-183-ARCN1

Genes (31): ADORA2B ANAPC4 CCND2 CHCHD10 CHERP CLPTM1 COX18 CSTF1 CTC1 CTSV CYB5B DCBLD2 FLII GGA2 HCLS1 MRPL4 NT5C NUDT15 OPA1 PCGF2 PDCD6 PHF12 PHYHD1 PI4KB RBFOX2 SDF2 SEC24D SIN3B SNX12 UBE2I UGDH
Column: FEBS-292-2688-s001.pdf-184-VWA8

Genes (31): ATP5PD CCDC14 DCK DCTD DLST DPH1 GMNN INPPL1 MAP1S MCM3 MYO1E NDUFAF8 PARD3 PC PCYOX1 PDSS1 PPCS PRKCE RNF7 RUNDC1 SAE1 SCAMP2 SCYL1 SKA2 SMAD3 SMARCC1 SMARCD2 STK32C UTP6 VPS13C ZC3H13
Column: FEBS-292-2688-s001.pdf-185-ADAR

Genes (31): ACP1 AP2A2 AP2B1 AP5Z1 ASF1B ATPAF1 BLOC1S2 CDC23 CLIP4 COQ9 FBXO38 HAX1 HMGN3 INTS4 ISG15 MPP4 MRPL15 NECAP2 NME7 NSMAF PIEZO1 PLD3 PLPBP RPL41 RPUSD4 SDHB SFXN3 SNRPA1 THRAP3 TOR1AIP1 UNKL
Column: FEBS-292-2688-s001.pdf-186-AP1B1

Genes (31): ADISSP ANGEL2 ANXA7 CCT3 COPA CPSF2 CSNK1G2 DHX32 ELP6 EMC8 ENAH EPN1 GMEB2 GTPBP3 HACD3 INTS9 JKAMP LMF2 LRP10 MAN2B1 MCL1 MZT2A NMRAL1 ORC5 PTPN11 PUM1 SAC3D1 SELENOK SLAIN2 SLIRP TBP
Column: FEBS-292-2688-s001.pdf-187-GIT2

Genes (30): ALYREF ARPC5 BZW1 C2CD3 CASP4 DBN1 DCTN5 ELAC2 G3BP2 GCDH HNRNPUL1 ME1 MSRB3 NENF NFRKB NT5DC1 RFC3 RPL15 RPS9 SH3KBP1 SLC35E3 SLC38A7 SMG8 STAM2 SUZ12 TAF1A TMEM214 UBXN4 UBXN7 XPO1
Column: FEBS-292-2688-s001.pdf-188-TTL

Genes (31): ACADSB ACAT2 ATG5 BANF1 ETNK1 EXOC2 FKBP4 GDE1 HERC1 LRRFIP2 LSG1 MDH1 MOGS MRC2 NAA35 NOA1 NSUN4 OSTF1 PEF1 PEX5 PIH1D1 QDPR RNF11 RNF2 SH3BP2 SMARCD1 SOX9 TOM1L2 VDAC2 VEZT YWHAB
Column: FEBS-292-2688-s001.pdf-189-EXOC3

Genes (30): CCDC9B CD9 CHFR DHTKD1 DNAJC16 DNAJC6 EIF4A3 FARSB FN3KRP GFPT1 HTRA1 ITPRIP MRPS26 NFU1 NUSAP1 ORC1 PHKB PKP4 POC1B POLE2 POMT1 RPS19 RRP9 SF3B3 SLC12A4 SPG11 TIGAR TRUB1 VPS26C ZNRD2
Column: FEBS-292-2688-s001.pdf-190-STX4

Genes (31): CDCA2 CEP15 CREBZF GINM1 GTF3C5 MIOS MRPS30 MSH2 NDC1 NMT1 NUP160 OGFOD1 OXSR1 PCNP PMAIP1 RARA RBM14 RDX RIOX2 SECTM1 SERINC1 SLC25A15 SSR2 STX7 TYMS UBL3 WASF2 WDR36 XRN2 ZBTB4 ZWINT
Column: FEBS-292-2688-s001.pdf-191-RBM12

Genes (31): ABHD6 APMAP ARF1 ARFGAP2 CGGBP1 CISD1 CPTP ERCC6L2 G3BP1 GALC GID8 HERC4 IFIT5 MAK16 PALLD PIAS1 PINK1 PPP2R3A PRPSAP2 PTPRS PWWP2A RC3H2 SAMD4A STARD13 TMCO6 UAP1 UBTD1 USP19 XPO5 ZC3HAV1L ZNF24
Column: FEBS-292-2688-s001.pdf-192-TMEM209

Genes (31): AP4B1 B4GALT5 BAG5 BTG1 CAVIN1 CENPL CMIP CTSB DCAF5 DCLRE1B DPF2 DRAM2 EIPR1 ENSA G0S2 GALE GFUS LRP5 MOB3A MRPL3 MTIF2 OSBP PDCD5 PROSER2 RMDN1 SCOC SLC35H1 SMG7 TP53 TSC1 WRAP73
Column: FEBS-292-2688-s001.pdf-193-TMEM101

Genes (31): AACS ARID1B AZI2 BAD BCAT2 CD2BP2 COA7 COMMD2 COMMD9 DNAJB6 EFNA5 EXOC6B FBXO42 GATD1 GIT1 KIF3B NRSN2 NTHL1 OGDH OSTM1 PGD PLCG1 PRP4K PSMD5 RAD18 RPS5 S100A16 SACS SLC33A1 TIMP1 TRMT1
Column: FEBS-292-2688-s001.pdf-194-MID1IP1

Genes (30): AIRIM ASPM DOCK6 DYNLL1 E2F7 FANCC GNAI3 HK1 INTS13 KIF23 KYAT3 METTL13 NIPAL3 NLN PAXX PTPN14 RAB35 RNF187 SLC25A17 SLC26A2 STK26 STXBP1 SUPT20H TES TMEM63B TMX4 TTLL4 VANGL1 WASHC5 WDR74
Column: FEBS-292-2688-s001.pdf-195-SLC9A3R2

Genes (31): ARHGEF28 ATP5F1C CCNDBP1 CEBPB CLDN1 CRTAP EEF1B2 ESD FBXO22 HMGN2 LPAR1 MAP3K11 MED10 MED23 MKLN1 MPLKIP MTA2 MUS81 MYO6 NAXE OGT PPAT RAC2 RNF26 RPL35A RRM2 SF3B1 SMG6 TOLLIP UBR2 UXT
Column: FEBS-292-2688-s001.pdf-196-MARCH7

Genes (31): ABI2 AKAP8 AMPD2 ATRAID BID BRD1 BRD4 CTNNBIP1 DHDDS DMAC1 EIF5A ETV5 GSTP1 KRR1 LRCH1 MEN1 MINK1 MKNK1 MORC4 MPC2 NUDT2 PDCL PI4K2B PITHD1 RAP2B SCAMP4 SIK3 SUCO TMEM250 TOR4A TTC33
Column: FEBS-292-2688-s001.pdf-197-POLR3D

Genes (31): ANLN ASH2L ATP2B4 BCORL1 BYSL CLASP1 CREB3L2 DHX40 EFTUD2 EXT1 EZH2 HDDC2 KMT2E MARCKS MLLT1 MPDU1 MRPL10 MTPAP MYG1 PDLIM4 PMPCB PSAP RANBP2 RB1CC1 RNMT S100A2 SETD5 SRSF7 TAB1 TEDC2 TRERF1
Column: FEBS-292-2688-s001.pdf-198-YARS2

Genes (31): ACTL6A ALDH3A2 APC ATG13 BAG2 BRIX1 CASP2 CHM DOCK5 ENPP1 ETV3 ETV4 ISCU IVD LTBR MANEAL MAPK8 MCM5 NDUFA8 NFIX NUP205 SMAGP SRGN TBC1D31 TMED5 TNS2 TXNDC12 UBR7 USP14 ZNF317 ZNF451
Column: FEBS-292-2688-s001.pdf-199-IK

Genes (30): ABCE1 API5 ASL C6orf62 FBXL18 FERRY3 FGFR1OP2 JMJD6 MEAF6 MITD1 MTF2 NDUFB3 NFKBIA NR1D2 NUMB P4HTM PCGF6 PPP1CA PTCD3 PXN RAB5B RPP40 SART1 SCD SETD3 SIK2 SLC8B1 TOM1L1 TPCN2 UTP15
Column: FEBS-292-2688-s001.pdf-200-DNA2

Genes (30): ABCF3 ALG1 CBX6 CREG1 DCLK1 DNAJC3 EIF2B1 EIF3F ENO2 ENTPD4 FAABTP FAM174C GCA MAX MESD MRI1 NDUFA12 PGS1 SELENON SLC14A1 SMAD2 TMED4 TMEM126A TRMU UBE2M UBE3B YDJC YEATS2 ZC3H7B ZNF462
Column: FEBS-292-2688-s001.pdf-201-GUCD1

Genes (31): ARL5B ATP8B3 AUP1 BAP1 C1orf174 COX10 CRAT CSNK1A1 DNM1 DOLPP1 EDIL3 ELMO2 GNPDA1 GPSM2 KCMF1 LATS2 MAP3K7 MED13 NHLRC2 NRAS PAFAH1B2 PCBP1 PPP2R5D RABL3 SLC26A6 SLC35A5 SRSF4 TOP3A WSB1 ZC4H2 ZNF367
Column: FEBS-292-2688-s001.pdf-202-SLC35F6

Genes (30): ANAPC7 ARHGEF10 BCAP31 CAPN1 CD63 CEP76 CIZ1 CREB3 DERL1 DPP7 EML4 EMP2 EXOSC2 FKBP10 IFI27L1 LRRC8D LUZP1 MTHFD1 NAE1 PRR14 RPS8 RYBP SCRN1 SH3BGRL STAU1 TACC1 TAX1BP3 TOX4 TPD52 UNC93B1
Column: FEBS-292-2688-s001.pdf-203-MFAP3

Genes (31): COX6A1 EIF2B3 ELOF1 FBXO21 FOXN2 FPGS GAA GGA1 KIF15 MAPK3 MED12 MFSD6 NDUFAF3 NOAZFP NOL12 NOP16 PIAS4 PITPNB PLAU PPRC1 QKI SELENOM SLC44A2 SLF2 SLU7 SPOP STAT3 TMEM164 TNRC6A TOP1 ZNF274
Column: FEBS-292-2688-s001.pdf-204-EEF1A2

Genes (31): AKT1 ASNSD1 ATP6V1F ATP6V1G1 B3GALNT2 BPTF CBX1 CHMP7 CINP CLSPN FHL2 FOXM1 GALNS GET1 HADHB HEXA MTMR14 MTREX NDOR1 NUP107 PYCR3 SNX14 TENT4B TMED2 TMEM38B TUFM UBE2H VPS36 WDFY3 WDR62 WWTR1
Column: FEBS-292-2688-s001.pdf-205-YY1AP1

Genes (29): AIG1 CAST CHAF1A CLOCK COL8A1 DDX21 DHX33 EDEM3 EIF4E2 FBXW2 MICU2 MPHOSPH10 MSRB2 NAA25 ORC2 PDCD6IP PGLS RBM18 SDC1 SMPD4 SPIN1 TAF8 TRMT5 TUBA1B TUBGCP3 UBA2 UBE2O UBTF ZDHHC5
Column: FEBS-292-2688-s001.pdf-206-SLC39A14

Genes (31): ANXA11 CAPRIN1 CBX5 CDC42EP4 CHSY1 DNAJC10 ETFA FAF1 GDAP2 IFI44 MBOAT7 MCOLN1 NDUFA10 NEU3 PHF6 PIN4 POLR1B QTGAL RAB11FIP5 RARS2 SHARPIN SIRT7 SNAP23 STX5 TACO1 TMEM135 TMEM185B TMEM59 XPR1 ZNF121 ZNF207
Column: FEBS-292-2688-s001.pdf-207-NOP10

Genes (30): ACOT7 ARHGAP11A DDX56 DPAGT1 ERI3 FYN HAUS2 IDH3B IL4R KLHL23 LAMTOR4 MICAL2 MLKL MRPS10 MTMR6 MYRF NACC1 NFKB1 PAFAH1B1 PIN1 PPP3CB PRCC PRELID3B PRKACB RMC1 SLC38A9 STK38 TAF10 TIPRL VGLL4
Column: FEBS-292-2688-s001.pdf-208-SOX12

Genes (30): ADD1 AQR ARRDC1 CCT4 CEP55 CS CUL4A DDX42 DPM3 FLAD1 GYS1 HADHA HSDL2 LMNA MGAT5 MGLL MVP NFE2L2 OSBPL8 POLR2C PTAR1 RAD51AP1 RPUSD1 RTN3 SETD7 SLC25A24 STK11 TOR1B TPP2 YIPF1
Column: FEBS-292-2688-s001.pdf-209-MOB1A

Genes (31): ACTR5 ADCY9 ADNP2 ANKFY1 AP3M1 ARFIP2 CACYBP CKAP4 COPB1 DBF4B FASTKD4 FAU GMPS HSPG2 KIF2A LSM14B MTDH NCAPD3 NDRG1 NOLC1 NPTN PDCD11 PPP2R5E RAB6A SMARCA1 SPC24 SRA1 SUGT1 TBCB THOC1 TMEM70
Column: FEBS-292-2688-s001.pdf-210-SGOL1

Genes (31): AFF4 AGAP1 AKR1A1 ALDH18A1 ATP5MF BCAR3 CCBE1 CDC42BPA CLPX COQ10B CYSTM1 DNAJB1 FDPS GEM GLS GSN KPNA1 LRRC59 MED31 MRPL19 PLK4 SH3GLB1 SIN3A SNX27 TAF5 TFAP2C TGIF1 TMEM165 TMEM50A TMEM69 TMEM92
Column: FEBS-292-2688-s001.pdf-211-FSCN1

Genes (30): ARAF ARIH2 CEP85 CUL1 DCTN6 DDX23 EIF6 EMP1 GTPBP2 HPS3 LDLRAD3 MALSU1 NUP43 PLK2 PLPP2 PSMB2 PTP4A2 PTPA RAB21 RAD21 RBM23 RPL29 RUVBL2 SGMS2 ST3GAL4 TOMM5 TRAPPC13 UBAC1 UBQLN2 UPP1
Column: FEBS-292-2688-s001.pdf-212-PPP1R7

Genes (30): AFG2B BICD2 C19orf25 CAMLG CDK5RAP1 CHCHD1 CNTROB COPZ1 DCAF6 DPY30 ECI2 EHD2 FAM234B IDH3A MMACHC MSI2 NCOR1 NRDC PATL1 PIGC RALGPS2 RBPJ RFC4 RTRAF SFT2D2 SLC61A1 TRIM37 UBE2B UNG YJU2
Column: FEBS-292-2688-s001.pdf-213-PIK3C2A

Genes (31): ARPC1A ATP6V0E1 CDK5RAP2 CNNM3 CUTC DCP2 DNAJC2 DUSP14 EMSY FXR1 GABARAP GOLGA5 HEXB KCNN4 MRGBP MTR NR2C2AP PCBD1 PHC3 PKN3 PNKD RIMS2 SFMBT1 SUMO2 SYNPO TRUB2 UQCRFS1 WDR20 WSB2 ZNF592 ZNF622
Column: FEBS-292-2688-s001.pdf-214-MB21D2

Genes (31): BICRA BIRC2 BUD23 CLMP CNN3 COPS7B CYP20A1 DDX17 DHX36 DNAJC13 EML3 FBLN1 HAT1 HDLBP IARS1 MED8 MMADHC MRFAP1L1 MTX2 MYL12A OXR1 POLR3H PTGER4 RLIG1 RPL12 RPS6KA3 RTL8A TBL1XR1 THOC6 TPGS1 UBE2T
Column: FEBS-292-2688-s001.pdf-215-TK1

Genes (31): AARS1 ACTR1B ATPAF2 BMPR2 CAP2 CCDC32 CCNF CDCA3 CDK5RAP3 DCAF13 DYNLT1 EVI5 IFIT1 MOCS2 PAK1 PARVA PDZD11 PGAP6 PHIP PITPNA PPIL2 PTPN1 RFX1 RNF216 RPL7L1 RXRA SPAG7 SPEN SRCAP TENT4A TXLNA
Column: FEBS-292-2688-s001.pdf-216-USP28

Genes (30): ANO6 AP2A1 BCL10 BRIP1 CYP1B1 CYRIB EXTL3 FLCN GALNT14 GLTP GOLM1 GPR180 GTF2A2 ING1 INTS7 ITGB5 LIG4 MAN1B1 MAP2K1 NEMP2 NGRN NUP98 PRKAG1 RABGGTB SLC1A4 STN1 TRAPPC2L USP24 USP36 YTHDF2
Column: FEBS-292-2688-s001.pdf-217-DDB1

Genes (30): ACP2 ADAM19 ANKRD13A ATP13A1 BLVRB CAPZA1 CCNB2 CDC5L CKAP5 CLMN COPS4 DELE1 DNM1L DPP9 GNB2 GNPNAT1 LAMTOR1 MARVELD1 MRPL47 POLR2L RCOR1 REPS1 SCAF11 SKIC3 TMEM11 TRIR UFC1 VARS1 YWHAH ZFAND5
Column: FEBS-292-2688-s001.pdf-218-BIRC6

Genes (31): ACLY DDX41 DLG5 EIF4E ETHE1 EXOSC5 FANCE GCLC HDGFL2 HJURP HNRNPLL LIPA MAVS MLX MTRR NDUFB6 NIFK OPTN PPA1 RRBP1 SMIM12 STOM STX3 SUGP2 TMEM160 TRMT6 UBE2D2 UQCC3 UROD WIPF2 YTHDF3
Column: FEBS-292-2688-s001.pdf-219-CERS6

Genes (28): ADNP ALS2 ASCC1 CBLL1 CCS COPS5 DARS2 DDX19A ERCC3 FADS3 FTH1 GSTK1 LYRM4 MID1 PDE6D POC1A RCOR3 RPS14 RRP1 TBC1D4 TFAM TRAPPC8 UBE2S UTP18 VPS53 WDR35 XPO4 ZDHHC3
Column: FEBS-292-2688-s001.pdf-220-SEPHS2

Genes (29): ANKRD27 APOBEC3B ARFIP1 BMS1 CENPW DAP3 DDX54 DTNBP1 EIF1AD ELP5 FAM216A GLE1 GPBP1L1 HSP90AB1 ISOC1 LMO7 MERTK MKNK2 NR1H2 PDLIM5 PGM2 POLR3K PPIH PSMD11 RMDN3 RTF1 SEC23A SLC30A1 TNFRSF10B
Column: FEBS-292-2688-s001.pdf-221-MRPL21

Genes (31): AKAP10 ASCC2 AXL CAMTA2 CAPNS1 CD47 CEP97 CTPS1 DHCR24 EPDR1 EPS8L2 GPN2 GTPBP10 HBS1L HSD17B12 HSP90AA1 KCTD5 KIF4A MLF1 MRPL16 MYC NEDD1 OTULIN PPM1B PPP1CB RABEP1 SLC25A12 THOC5 TIMMDC1 TNRC18 TOMM70
Column: FEBS-292-2688-s001.pdf-222-GOT1

Genes (30): AP5S1 ASB1 ATP6V1A EAF1 EFR3A EXOSC1 FRYL FZD2 GAPVD1 GGH GINS2 GUF1 HK2 IQSEC1 KLF10 KRI1 MAGOHB NECAP1 NUP58 PAPSS2 PDIA5 RAB10 RBM6 SELENOI SPRYD7 STARD4 STK10 STRIP1 TMEM87A VMP1
Column: FEBS-292-2688-s001.pdf-223-RTCA

Genes (31): ABI1 ANKRD28 ATP6V0A2 BBX CC2D1A CD82 CDC42EP2 CTNNB1 FBXL3 FMNL2 GOLGA2 HROB L3MBTL2 LAMA5 LARP4 MRPL48 PARP2 RASSF7 RNF220 SEMA4B SMARCA2 SPPL3 STMN3 TMEM107 TOR1A TREX1 TTC8 UNC13D ZCCHC9 ZDHHC12 ZNF768
Column: FEBS-292-2688-s001.pdf-224-BAG4

Genes (31): ACD AFTPH AKAP8L ATG2B BPNT2 CNDP2 DESI2 FOSL2 GAS6 GCLM GPAT2 H1-10 HDAC2 HPS5 LRRFIP1 MIS18BP1 NBR1 NEK2 PEG10 PIGV POP7 PXK RANGAP1 RAPGEF1 RGS19 SCARB2 SNAPC2 STEAP3 TRIM21 VCF1 XRCC5
Column: FEBS-292-2688-s001.pdf-225-KXD1

Genes (31): ARF4 ARL4C ARL8A ASAP2 B3GNT2 BDH1 BPNT1 CAP1 CDC42EP3 CDK8 CFAP97 DARS1 DOK1 GCNT2 GGA3 GTPBP1 KRT18 MRPS25 MYD88 NBAS NMU NOCT POLA1 SHCBP1 STX6 SUMO1 TADA1 TERF2IP TOR1AIP2 UBA52 UCHL5
Column: FEBS-292-2688-s001.pdf-226-TMEM184C

Genes (30): ATP11A B4GALT1 CENPM CEP164 CLCN3 COLGALT1 CSF1 DHODH DNM2 ESS2 FAM53C FGFR1 FOXK1 H1-0 HRAS IREB2 JMJD8 LCOR MAP1B MON1A MRPS35 NFKBIB NPDC1 NUP188 RABL6 RPS19BP1 SLC25A30 SMIM13 TIMM44 WDR73
Column: FEBS-292-2688-s001.pdf-227-MIER3

Genes (31): ALKBH1 BRMS1 CDC27 CDIP1 COG2 DCUN1D5 DOP1B EIF2B4 ESAM EZR FAR1 GPR108 HDAC4 HERC2 IMPDH2 MARCHF6 MCM4 MYO9B PIGG PSMB4 PWP2 RBIS REST RGS10 SACK1D SAMD1 SNRPE TMEM109 TSLIG3A UQCC1 ZNF706
Column: FEBS-292-2688-s001.pdf-228-TRIP13

Genes (31): ALDH6A1 ALG8 ANKRD52 APIP APOL2 BRAP CDK13 CDK2 CMTR2 DHX30 GAS2L3 GTF3C1 HACD2 MAGED2 NCOA4 NIP7 PHTF2 PKMYT1 RALB RMND5A SAMD4B SP100 STAT1 SURF4 TBC1D23 TIMM13 TMEM161B USP13 USP32 VAPB ZWILCH
Column: FEBS-292-2688-s001.pdf-229-MCM10

Genes (31): AIP ATP13A3 CHTF18 CNOT9 CNPY3 CPEB4 EMC6 FASTKD3 GTF3A GYG1 HCFC1R1 HSBP1 ITFG1 KCTD20 KIF22 KLC2 LAYN LMAN1 MAD2L2 MCU MRPL11 PGRMC2 PHF20L1 PLEKHJ1 RALA SLC39A8 SNX7 SRPK1 TEX30 UROS WDFY1
Column: FEBS-292-2688-s001.pdf-230-PLS1

Genes (31): ACACA AP2M1 CAVIN3 CCDC124 CCDC127 CEP170B CHCHD3 CMBL CORO1B CYBA DHRS7 ENC1 ENDOV GET3 KDM2A LRCH3 LRRC14 MFN2 NDST1 NUP155 PANK4 PKP3 ROCK1 RRP8 SSR1 TMPO TRAM1 TUBA1A UQCRC1 WWC2 YY1
Column: FEBS-292-2688-s001.pdf-231-PRPSAP1

Genes (31): ANP32A ARNT ATF6 BACH1 BCS1L BLCAP BLTP2 CHD4 CHST14 CIB1 CLSTN3 COPB2 DIP2B FANCI FBXL5 FBXO30 FKBP5 LCLAT1 LRRC40 METTL3 NEIL3 OXA1L PIGO PJA2 PPIC PTBP1 TGFBR2 TRABD USP38 YLPM1 ZDHHC20
Column: FEBS-292-2688-s001.pdf-232-DYNLRB1

Genes (31): BASP1 CCDC34 CDKN2AIP CDYL CHIC2 CLK3 CTTNBP2NL DMAP1 FAM114A2 FIS1 GINS1 HSD17B11 INCENP INPP4A MPC1 NPRL3 PARP1 PMM1 POP5 PPWD1 SH3BP4 SHMT2 SLC30A6 TCEAL9 THAP7 TMEM138 TMEM43 TSPYL1 UBFD1 ZC3HC1 ZNF638
Column: FEBS-292-2688-s001.pdf-233-DHPS

Genes (31): ACAP2 ACIN1 ACO1 ATR CCDC51 CDC25A CENPK CLCN7 DBT ELP2 EMC2 ETV1 GBE1 GOLGA4 GPR107 INPP5B NSF NUCB1 PEX14 PGM1 PLCB3 PLXNA1 PPM1A PTGR1 SERPINB6 SLC25A39 TMEM106B TRIM5 UBAP1 UQCC5 WDR45B
Column: FEBS-292-2688-s001.pdf-234-PCIF1

Genes (31): CARD19 COPS9 CTNNBL1 DAP EDEM1 ELP1 ESYT2 FOXJ3 GGCX GHDC GHITM MRPS33 MTCL2 MTMR2 NAA20 NCKAP1 PHLDB2 PPIE RAB8B RAD1 RB1 RUVBL1 RXYLT1 SERTAD2 SMS SPRY2 SPTSSA STARD7 TIMCC TXNDC17 VTA1
Column: FEBS-292-2688-s001.pdf-235-C2CD2L

Genes (29): ACTR8 ALDH7A1 ANKRD54 APBB1 CACNA2D4 CCNL2 DEAF1 DPY19L3 DSN1 FRMD6 GBF1 GLRX2 GNAI1 GSTCD LDB1 LSM6 MFSD2A MGAT4B MMS19 NINJ1 NUP35 PAK1IP1 REPIN1 RPL35 SLC20A1 TAF1B TOMM22 WBP11 ZHX3
Column: FEBS-292-2688-s001.pdf-236-UTP23

Genes (31): ABRAXAS2 ACBD5 BMP4 CPPED1 EXOSC9 FARSA FBH1 FH FTSJ3 IER5 IRF2BP1 LASP1 LIMS2 LRWD1 MED19 MSANTD4 NCAPD2 NOPCHAP1 PPP1R9B RBBP4 RIN2 RIPOR1 ST6GALNAC4 TASOR2 TMBIM1 TMED8 TXNL4A UBL5 WDR11 ZDHHC17 ZFYVE27
Column: FEBS-292-2688-s001.pdf-237-MDN1

Genes (31): ABR ASPH ATG4C ATP5MC2 BLZF1 CCDC6 CDC25C CHCHD7 CIT ENOPH1 EVPL FOXJ2 GLIPR1 HSPA9 LRSAM1 MADD MCUB MKKS MPHOSPH6 NIPBL PIP4K2A PLEKHB2 RALBP1 RBM42 RNF167 SLC25A44 SLC41A1 SLC5A6 SRF TIPARP UBC
Column: FEBS-292-2688-s001.pdf-238-PSMF1

Genes (31): ASXL2 CDC42SE1 CHORDC1 CISD3 CNOT6 CORO1C DFFA ERAL1 FJX1 GABARAPL2 GORASP1 HTT ICE1 MARK3 MEAK7 NDE1 NOL9 OGFR ORC6 PAK2 PIDD1 PLEKHM2 PPME1 RPL4 SPR SPRTN STK25 SUPT7L TEX10 TRAPPC12 TSEN15
Column: FEBS-292-2688-s001.pdf-239-TTPAL

Genes (31): ABCF2 AFF1 AKIP1 ARFRP1 ATAD2 CENPO CNTNAP1 COX8A CREB5 CRELD2 FHIP1B GAR1 GNB4 GTF2H3 GUK1 HEATR3 HMGCS1 HSDL1 INSR INTS10 ME2 NIPSNAP2 OCRL PPP2R5C SLC25A29 SLC25A32 SLC25A5 SNAI2 SUMO3 TGFB1 UBA6
Column: FEBS-292-2688-s001.pdf-240-SF3B5

Genes (31): AAAS ACAD8 B9D1 CERS5 CFL2 CYB5R3 DHX34 EIF2S2 EMC7 FASN FCF1 FERMT3 FEZ2 GALNT18 GSS HMGN1 HMOX2 IGSF8 INPP1 INTS11 PFDN5 PHLDA2 PSMC6 QTRT1 RAPH1 RETREG2 SPINT2 SRSF1 STAT6 TAF1 USO1
Column: FEBS-292-2688-s001.pdf-241-SARDH

Genes (30): ANXA4 CENPI CHTOP DIAPH2 EIF3I FAM111A FITM2 FLVCR1 H2AZ1 HDAC3 KATNAL1 LGR4 LRPPRC LRR1 MIIP MLH1 NEDD4 NUDT1 PFDN1 PSEN1 RBM22 RGMB RPL10A SAP30 STAG2 TARS2 TUFT1 TXNDC5 TXNL1 UBIAD1
Column: FEBS-292-2688-s001.pdf-242-HSPD1

Genes (31): ACSL4 ALG3 ANAPC11 BFAR BLVRA C14orf119 CALM1 CANT1 CENPU COL17A1 CWF19L1 EIF1B G6PC3 IFITM3 IPO11 ITGAE LMBR1 PRNP PRRC1 PRUNE1 RASA3 RBMX RHOBTB3 RICTOR SLC29A1 SLC43A1 THUMPD1 TSLIG3C UBE2K UBE2V2 VEZF1
Column: FEBS-292-2688-s001.pdf-243-SNRPG

Genes (30): ACTR1A ADI1 ARL2 CREB3L1 DEPDC1 DOCK7 DOCK9 FSTL1 GSK3B MAT2B MFF MIGA1 MND1 NAA38 PCMT1 PPID REEP4 SC5D SHQ1 SIX1 SLC7A6 SMYD3 SNAP47 SPRY4 TBC1D10B TBC1D5 TGFBR1 TMEM39A TNNT1 TNS1
Column: FEBS-292-2688-s001.pdf-244-RCC1

Genes (30): ARHGEF1 ASPSCR1 ATG4B ATP5F1D BROX CA13 CCDC86 CDR2 COX6B1 DDX27 DPY19L4 FDXR GPT2 GSR INTS14 LSM3 MED4 NBEAL2 NCBP3 PSMC5 SPIRE1 SYNJ2 TAF6 TBC1D2 TOE1 TRMT1L TSPYL4 TTC27 UBE2D3 ZDHHC9
Column: FEBS-292-2688-s001.pdf-245-PACSIN3

Genes (30): ALG11 ANTXR1 CAT CDV3 CENPV FEM1B HPSE KRT80 LDHB MAD2L1BP NEMF PHF5A PIGQ PLIN2 RIN1 RREB1 RUSC2 SELENOH SLC2A4RG SPATC1L STX18 TENT5B TRIO UBAP2 VAPA WDFY2 WNT5B YIPF5 ZNF76 ZYX
Column: FEBS-292-2688-s001.pdf-246-ATP11B

Genes (29): AGAP3 ATG3 AURKA CHCHD5 CHPT1 CLNS1A COQ8A ECH1 FNDC3A HGS HNMT ITPA LAS1L LRRC58 NT5C2 NUDCD1 ODF2 PISD PRPF4 PSMA5 PTRH2 REEP6 REXO2 SLC39A9 TEAD3 U2SURP USP4 UTP4 WIPI1
Column: FEBS-292-2688-s001.pdf-247-NET1

Genes (31): ALDH3B1 CTSH CTSZ CYB561D2 DNAJC7 DPM2 EED EML2 EXT2 HDAC7 HS3ST3B1 IFIT2 IFRD1 IPO5 LIG1 MARCKSL1 MRPL23 MRPL40 MRPS23 MYL9 NDUFS6 OXNAD1 PPP1R37 PRMT2 PSME1 RABIF RO60 SLC31A1 SLC49A4 SRRM1 USP11
Column: FEBS-292-2688-s001.pdf-248-EEF2

Genes (30): ABHD13 CCT8 DDX1 DOCK4 FAM168B GABPB1 GTF2A1 GTF3C3 HASPIN IFIT3 INF2 KBTBD2 MLST8 MYL6 PACSIN2 PPFIA1 PPP1R35 PTS RBCK1 SFXN2 SMU1 SNAP29 STK39 TJP2 TRABD2A TRAK1 TRPM7 UBQLN1 WDR6 XRCC3
Column: FEBS-292-2688-s001.pdf-249-TYW3

Genes (31): ADRB2 AP5M1 BCAP29 BKGD CRNKL1 DUSP12 ERBB2 FHOD1 GRPEL1 H2AJ IGFBPL1 IRS2 MCCC2 METTL26 MZT2B PCCB PHAX PI4KA PLEKHG3 PPP1R15B RRAGC RRP1B SLC37A3 SLC7A6OS SPAG9 SRPRA TMEM40 TMEM9 UBASH3B UIMC1 VPS26A
Column: FEBS-292-2688-s001.pdf-250-RTCB

Genes (31): ABHD3 ARHGAP45 ATP6AP2 CCAR2 CIAO2B CLCN4 IGFBP7 MMUT MRPS15 NCAPG NELFA NQO2 NUDT22 PIGS PIP4K2B PIP5K1A POLE4 PPIL4 PPP4R3A PRRC2A PSMA1 RBBP9 RCCD1 RNPS1 SLC39A11 SNAPIN SNX4 TRAPPC3 TSPAN9 TTI1 VPS18
Column: FEBS-292-2688-s001.pdf-251-SPHK1

Genes (31): AASDHPPT AFG3L2 AMOTL1 APEH ARMH3 ARV1 CARNMT1 CD59 CD81 CFAP20 COG1 COG3 CSDE1 DUS2 EIF3B EPS8 KIF1B MAP2K7 MRPS9 PRIM2 PSMD3 RABEPK RBBP8 RPTOR SEC13 SLC25A13 SNX6 STUB1 STX8 TTYH3 VDAC3
Column: FEBS-292-2688-s001.pdf-252-BARD1

Genes (30): ADPGK ADSL ATG4D CAVIN2 CELF1 CENPT CPSF4 DYNC1LI1 DYRK1A EEF1E1 ENY2 ESPL1 FDFT1 GOT2 GRHPR IFITM2 NTN1 PAFAH1B3 PTK2 ROMO1 SIRAL1 SLMAP STING1 TEX264 TMEM263 TOB2 TUBA4A VAMP3 VPS37B ZBTB35
Column: FEBS-292-2688-s001.pdf-253-REXO1

Genes (30): AAGAB ADIPOR2 ANO10 BBS7 BCAT1 CPT1A CSNK1E DDX31 DOT1L FAM204A HRH1 MARK2 MED1 MFSD8 MRPL1 NELFB NR2C2 NSD3 OSBPL3 OSTC POLD3 PRPS1 RIMOC1 SEC23IP SLC19A2 SMAD5 SOCS3 SRSF6 XPA ZMAT5
Column: FEBS-292-2688-s001.pdf-254-EHD4

Genes (31): ABCC10 ABCD3 CARHSP1 CCNL1 CMTM6 ERLIN1 FAH FHL1 FOXK2 HECTD3 HSPBP1 IER5L IMMT LACTB2 LMNB2 OAF ORC3 PAM PANK2 POP4 PROCR RMND5B RTF2 SELENOO SIRAL2 STXBP2 SUN2 SUPT16H TNKS2 TUBG1 VPS72
Column: FEBS-292-2688-s001.pdf-255-ARFGAP1

Genes (30): AIFM2 ARHGAP35 CD276 COPS6 CTDSP2 DAGLB DENR FASTKD2 FBRSL1 GFM1 GTF2E1 KIRREL1 LAMTOR2 LMO4 LRRC47 MAF1 MTHFD1L NOB1 OTUD4 PIGU POLR1E PRMT5 PRMT7 SLC17A9 SLC36A1 SP1 SPCS3 SPTLC1 UCK2 USP48
Column: FEBS-292-2688-s001.pdf-256-UCP2

Genes (31): ARHGEF7 ATG7 BORA CDK16 CEP20 COPRS CRTC2 CYB5D2 HSD17B4 ITCH KIFBP LGALS3 MANF MGME1 MTFR1 MYDGF NHERF1 NT5C3A PRMT3 PSPH RBM17 SCARF1 SDE2 STMN1 TCF12 TCOF1 TIMP3 TRIM65 TSG101 ZFAND3 ZFP36L1
Column: FEBS-292-2688-s001.pdf-257-MAP2K4

Genes (31): ADK ALG12 CAAP1 CD320 CDC6 CENPN CMAS EWSR1 GNE JAK1 LRP8 LYN MRE11 OAZ1 PPP2R2A PPP6C PSMD8 ROR1 SGCE SLC71A1 SNX5 SNX8 SQSTM1 SSU72 TOMM34 TRIM23 TSPO UQCRB WDR77 WNT5A ZNHIT1
Column: FEBS-292-2688-s001.pdf-258-KIAA0226

Genes (30): ABCB7 ATP1B1 BNIP3 CTNND1 GADD45GIP1 GCH1 GPATCH2L LAPTM5 MAP3K4 MIDEAS MPV17L2 MTERF3 NUP62 OCIAD1 PACS1 PHB2 PLEKHA5 PPP4R1 SET SETX SLAIN1 SLC16A3 SLC16A7 SLC4A2 SMG1 SUGP1 TPBG UBE2G1 USF2 ZC3H7A
Column: FEBS-292-2688-s001.pdf-259-PRRC2B

Genes (31): AOPEP BOD1L1 C1orf198 DHX38 DLAT DNAJB12 DNPEP DVL3 EIF2B2 ELOB ERGIC3 FRMD4A GMPPA HTRA2 HYCC1 IL13RA1 IMP4 KIF20A LNPK NDUFV3 NPAT NPRL2 OLA1 PFAS PHC2 POGLUT3 PPP1R12C SH3BP5L TRMT61A TRNAU1AP USP1
Column: FEBS-292-2688-s001.pdf-260-ERC1

Genes (30): AFG2A ALAD CDKN3 CITED2 CNOT12 CRACR2A DAZAP2 EBPL ENTR1 IFI27L2 KCNQ5 KMT2D LAP3 MARCHF5 MRPS27 NECTIN3 NOP2 PGM3 PSMD9 RIOK2 RPS6KA4 SGCB SGK1 SUPV3L1 THYN1 TRIM32 UTP20 VPS13B VPS29 WDR70
Column: FEBS-292-2688-s001.pdf-261-RPL24

Genes (30): ADRM1 AP1M1 ATP6V0D1 BAG3 CAMK2G CDC42SE2 CEBPG CHMP2B CIC EMC4 ERCC1 FNIP1 GEMIN4 GLB1 HMG20B IL2RB MASTL MRPL58 NECAB3 ORMDL1 SCO1 SEC23B STEEP1 STXBP3 TARDBP TRIP12 TWSG1 UBA1 ZMYND8 ZNF148
Column: FEBS-292-2688-s001.pdf-262-RRN3

Genes (31): ABCA2 ACTR10 ADCY3 ANKRD13C ARF6 ARL8B ASAH1 CALD1 CDCA5 CETN3 CUEDC2 CYBC1 DIAPH3 DNAJA2 ENOSF1 FHIP2A FHL3 FOXP1 LARS1 LBR LIMCH1 LUC7L MAPKAPK3 NUP54 PLAA POLR2H RNF25 RPS6KA1 SP4 UBR3 WDR5
Column: FEBS-292-2688-s001.pdf-263-RPS27

Genes (31): ABHD17B AOX1 CCNE2 CDC7 COMMD1 COPG1 CTBP2 DNTTIP1 ELL ERF FBXO9 FGD1 GNAS GPD2 HNRNPM KIAA0319L MAFF MAP2K2 NDUFAF4 NOC4L NOL10 POMGNT2 RINT1 SAT2 SLC35B1 SPAG5 SPRED2 TACSTD2 TRIP10 UBE4B ZEB1
Column: FEBS-292-2688-s001.pdf-264-RANBP10

Genes (29): BIN1 C5orf22 C9orf40 CARM1 CHMP1A DCPH1 DPM1 EIF1AX HDAC9 HYLS1 KIF1C KPNA2 MAPK1IP1L NAT10 NDUFB1 NFYC NOSIP ORMDL2 PEX16 PRKAG2 PSENEN SH3D19 SIPA1L3 SLC35B2 SS18 STIP1 TTC9C VPS28 WDR26
Column: FEBS-292-2688-s001.pdf-265-CASP3

Genes (30): APBB1IP ATP5PB CD46 CDK9 CHAF1B COMMD8 CRCP ERLIN2 FANCA GDI2 HPS1 IPO9 MED18 MINPP1 MNAT1 MPZL1 NDUFS7 NOL6 NSL1 OSBPL9 PARN PTER SAP30BP SETD1B SNRNP27 SRFBP1 SWAP70 TAOK1 TRMT2A ZNFX1
Column: FEBS-292-2688-s001.pdf-266-RHOT2

Genes (30): APOBEC3C ARFGEF2 BSG CCT2 COMT DRG2 DYNC2I2 EIF2AK4 ERBIN FKBP3 HEBP1 KRT10 MARS2 MEX3D MICU1 MRPL14 NSUN2 PDZD8 PLS3 PRDX2 PTPN3 SEC24C SGO2 SH3RF1 SLC66A1 STXBP6 SZT2 TIMM22 UEVLD VAMP8
Column: FEBS-292-2688-s001.pdf-267-RAB3GAP2

Genes (31): ARF5 ARHGEF11 ATF2 CAND1 CCDC50 CNOT10 CTNNA1 DCAF15 DLC1 EIF4EBP1 FERMT2 GIPC1 GTF3C6 MAP3K20 MTSS2 NCOA2 NDUFS4 NUB1 PDP1 PEPD PHRF1 RABGAP1 RBM33 RBM5 RUFY1 SEC62 SFXN4 ST6GALNAC5 TJAP1 TMEM18 TNFRSF21
Column: FEBS-292-2688-s001.pdf-268-DERA

Genes (31): AAR2 ABCB8 ARMC7 ATP13A2 C6orf89 CCDC88A CDK10 DDX39A DDX5 DIAPH1 EVA1A FZD7 GALNT10 GAPDH GNS KNSTRN LEPROT LRIG2 LRRC42 LZTS2 NPM3 OIP5 PCBP2 PSMC4 PURA RFT1 RHNO1 RNF14 TMEM216 USP7 VPS41
Column: FEBS-292-2688-s001.pdf-269-FAHD1

Genes (16): ADCY7 AFMID HPRT1 KNL1 MECOM NCOA6 NME3 ORC4 PLA2G15 PSMD12 RASAL2 SRSF3 SYDE1 SYMPK TMEM208 VPS25
Column: FEBS-292-2688-s001.pdf-270-IRF2BPL

Paper: PMC12103066 (part 3 of 3)
